Paper: PMC11520997
Gene lists read by software from the paper's tables and supplementary files (Rummagene). Names were converted to human gene symbols, whatever the organism studied; row order is not kept.

Column: medi-103-e40211.nxml-Table_3-Name
Genes (8): NR3C1 IL6 MAPK8 TNF PTGS2 PPARG ESR1 CASP3
